Paper: PMC6011830
Gene lists read by software from the paper's tables and supplementary files (Rummagene). Names were converted to human gene symbols, whatever the organism studied; row order is not kept.

Column: v1.xml-Table_2-Gene_name
Genes (24): ADAMTS1, TIMP2, ITGA4, CD44, LAMA3, COL6A2, THBS3, ECM1, CCN2, COL8A1, SPG7, ITGA1, COL12A1, ITGA5, CTNND1, COL7A1, ITGB5, ITGA6, FN1, CTNNB1, ITGB4, CTNNA1, MMP3, VTN
